Paper: PMC12891861
Source: Rummagene, which extracts columns of genes from supplementary tables. Genes are given as human symbols even where the study used another organism, and not in the table's order.

Column: main.nxml-Table_2-Name
Genes (5): GAPDH, HLA-A, HLA-B, HLA-C, IL7

Column: mmc1.docx-0-Gene
Genes (10): C8orf44-SGK3, GOLGA8H, IL7, IMMP1L, NMU, PRADC1, RUMY2, S100A7, SPRR2D, ZHX1-C8orf76
